Paper: PMC12741155 (part 2 of 2)
Gene lists read by software from the paper's tables and supplementary files (Rummagene). Names were converted to human gene symbols, whatever the organism studied; row order is not kept.

Column: Table1.xlsx-S6-gene_id
Genes (1121): CHD9, FABP3, HIGD2A, CERS2, COA3, HEMK2, FOLH1, CERS6, RPL19, RPL21, RANBP9, OCRL, RPL39, ACACA, PAPSS1, MED7, GCLM, GPCPD1, PRKCA, PARP6, POMP, NAMPT, B3GALNT1, GCH1, UGP2, PCTP, MED14, MBTPS1, DHFR, RPS11, SDHA, HDC, MTMR2, PSMB4, WASL, PSMC3, NCOA6, RPL38, LMBRD1, CYP2R1, HSPA9, ELOVL1, BCKDHB, NDC1, ACOT9, PPA2, RPL41, PSMB3, PDHB, TDO2, TTC19, FH, RPS18, PGM2, CUBN, SLC25A17, RAN, RPL34, GLB1L, RAB5A, NCOA2, PRKAR2A, PIK3R4, NDUFB9, MANBA, CCNC, NDUFB8, HIBADH, CMC1, INSIG1, BRIP1, B4GALT3, B4GALT6, MGST2, DSE, RPL8, DHCR24, SEH1L, IDH3A, M6PR, PGM2L1, NUDT4, TIPE2, SLC26A1, ABHD3, RPS16, PPARGC1A, COX7B, HYAL1, AMDHD1, SPR, HEXA, NDUFB1, PYURF, PLA2G2A, PGAM1, RPL36A, PLCH1, NDUFA10, FECH, EXT2, ARSJ, ADO, MED6, PIK3CB, ELOVL5, RPL26L1, ASRGL1, NUDT5, LYVE1, PLCE1, PGM1, ISCA1, GDE1, PLIN2, ARG2, NDUFB4, ENPP1, DCN, ELOVL4, CDK8, PLCB1, PARP9, MTR, ACSL5, CTPS1, ALDH18A1, ESD, ST3GAL6, PSMA5, PLA2G4A, HPSE, COX8A, CYB5B, NDUFA13, BPNT1, PDK3, MBOAT1, NUP50, CYP21A2, CHAC2, NFYB, GMPR2, GPC6, AGPAT5, ENTPD2, NUP54, AKR7L, GALM, DECR1, RPL23A, ACOT7, MED30, ARSB, RPS15A, RPL27A, CYP2F1, DBT, COX7C, HADHA, ADSS2, HIBCH, RHCE, GYG1, NDUFA1, DHRS7B, SLC25A11, GPX4, RPS7, DERA, PDK1, SDS, SDHC, GMPS, ELOVL6, SMARCD3, UGCG, NUP155, ACSL4, HLCS, LYPLA1, HNMT, SEC13, ATIC, ORMDL2, ODC1, PIK3CG, PITPNB, SQOR, PRKAB2, MED13, PFKFB4, RPS27A, ARMC8, CMPK1, CIAPIN1, ENTPD7, ETFDH, PARP16, TXN, PSMD13, MOCOS, SQLE, MED27, MINPP1, SRR, PDSS1, CYP51A1, SC5D, STARD10, HMGCL, LRP8, CH25H, MED8, SGMS1, GID4, CTPS2, PRPS1, PSMB7, PLEKHA5, TRMT112, RPL36, DMAC2, HACL1, PGAM5, NCOR1, MED18, IQGAP1, UQCRC1, VKORC1, SLC25A14, NDUFS2, IMPA1, GNB4, NUP210, FLAD1, PGD, INSIG2, UBC, CERK, MBTPS2, OAZ1, SUCLG1, RRM2, TACO1, ENO4, RPL31, NUBPL, RPS4X, NDUFV2, ACOX1, MTMR4, ITPR1, GLUD2, NUP43, SLC25A19, RPL23, SMIM20, MTHFS, SIN3A, NAT1, NDUFS5, GCHFR, AADAT, GNPDA2, ENTPD5, RPL12, CS, OMD, NUDT1, ACADM, RPL11, PSMC4, MOCS3, PSMB2, CPS1, IMPDH2, CA12, STARD7, MDH1, MOCS2, PNPLA4, NUDT15, SUMO2, ALDH1B1, LPGAT1, SRD5A1, NDUFAF2, VAPB, PPAT, PIK3R3, GLYATL1, HPGD, HPRT1, BLVRB, PAICS, ASNS, RPS6, UROD, ALDH1L2, SIRT4, DPEP2, PSMB1, ST3GAL1, MMAA, ORMDL1, AGPS, ALAS1, PLEKHA1, ACAD11, OSBPL9, ETHE1, ACAD8, TIMM21, PSMD1, PPARA, RPS25, CPT2, ABO, MGST3, PSMB5, NUDT9, LPCAT2, RPL18A, MED31, MTM1, ECI2, RPS28, MDH2, MTHFD1L, RPL27, ABHD5, RPL15, RPL13, UQCR10, PSMD7, B3GNT5, ARV1, PARP14, FADS1, ACADSB, NUP35, RBP1, PTGR1, NDUFC2, ABHD10, TNFAIP8, ACSM3, TYMS, MED13L, RPS26, AS3MT, NFS1, HS2ST1, LPCAT3, STARD5, PTPN13, SERINC2, UPP1, CYP4V2, COQ5, GNG10, RIMKLB, SEPSECS, NDUFAF1, ADK, AASS, FBP1, SMS, MED19, GLIPR1, PIP4P1, CYP1B1, CSGALNACT2, SDHB, VNN1, PPP1CA, GUK1, COXFA4, IDH3B, RPL35A, PDP1, NCOA1, SLC22A5, PTEN, LCLAT1, MMACHC, SEC24B, RPL37, GNG11, RPS27, PRKAR1A, CPOX, RPL13A, NCOA3, PI4K2B, NDUFS4, GCLC, PSAT1, SEC23A, RPS13, CDS1, SLC44A1, PCYT1A, TPR, LTA4H, COX17, CTH, RIMKLA, DNPH1, COQ9, FUT1, ACP5, CHP1, TSTD1, AHR, HSD17B10, MTRR, COQ7, SPTLC2, PNPLA8, MTMR6, NMNAT1, PRKD3, GGCT, THEM4, OGN, ISCA2, PSMC1, ENTPD4, NDUFB6, FUT2, MED20, SLC25A32, MED17, ACSL3, ABCG2, AK8, PSMD11, BCO2, ADSL, MAPDA, GLYATL2, GLCE, FAAH2, EEF1E1, TIMMDC1, RRM2B, ADH5, INPP4A, HSD11B1, UCK2, GNG2, VDR, SPTLC3, ME1, PRKD1, SLC44A3, CHST11, SCP2, NDUFAF5, PLEKHA8, SUCLG2, TGS1, AGK, SCD5, PARP8, SEC24D, PIPOX, RPL39L, NUP88, MTMR8, HSD17B11, SLC25A12, GSR, RPL29, RPL14, AZIN1, GPD1L, PSMB6, AKR1B1, INPP1, COX16, CRYL1, SULT1C2, HSD17B3, SBF2, PET100, FAHD1, OSBPL10, HMOX1, NUP205, GNG5, ADIPOR2, PSMD6, RPS19, FIG4, HIGD1A, GAPDH, DBI, LUM, MED4, RPS21, ALOX5, NDUFA5, NUDT19, RPL7A, DEGS1, FLVCR1, CPNE3, HYAL3, AKR1C3, SLC25A37, INPP5F, SRD5A3, ALDOB, GPHN, FMO1, VAPA, RPL3, SEC24A, FDX1, FABP5, RPL30, SLC25A13, TCN2, NFYA, NMT2, ACAA2, MPC2, RPL37A, HYAL2, PM20D1, DHTKD1, PIK3C3, ACER3, PSMA3, SGPL1, HSD17B1, AMACR, NSDHL, UQCRC2, RPP14, AMPD3, GOT2, SPTLC1, IPMK, CD38, GART, FUT4, MKLN1, DUT, NDUFA6, CAV1, ACO1, SLC19A2, HPGDS, NDUFB2, CHDH, CTSA, BMAL1, AMD1, HMGCR, PPP1CB, RAE1, NDUFA8, ASAH1, NAGS, RPL10A, PPP2CB, MTMR14, RPS10, ECHS1, CDK19, PSMA7, PSMA2, RDH11, LPIN1, MTMR9, AGMAT, UROS, SGMS2, HGD, MTAP, MSMO1, ACOT4, PSMA1, OSBPL1A, TMEM126B, AK9, MARCKS, BLVRA, L2HGDH, CERS5, B4GALT4, UQCRQ, RPS2, PSMA6, HMOX2, NDUFAB1, NUP133, TPH1, FAU, PKM, THRAP3, SLC2A1, RPL36AL, ADPRM, TPST1, SLC25A16, SUCLA2, GSTO2, PSMD12, B4GALT1, GDPD1, ALDH3A2, PTGES3, CDO1, TIPE3, B3GNT3, RPLP0, RPL35, PON2, PNP, COX7A2, IDS, ARNT2, NUDT12, RPS23, UQCR11, AK1, PSTK, SLC35B2, PNMT, SLC35D2, STS, PLD1, SLC25A44, CBR4, COQ3, FAR2, ENPP3, ADIPOR1, NDUFA3, TALDO1, GK, VCAN, HSD17B7, RPE, BPHL, HDAC3, PANK3, PYGL, HMBS, RBKS, DCK, FOLR2, ADA, NMRK1, HMGCS1, SLC27A2, RAP1A, NDUFA2, TPK1, AK7, NT5C, ALDH6A1, LDHA, PSMD8, ADPGK, RNLS, DGUOK, TMEM177, PLB1, PANK2, DUSP23, DCTD, COA1, MMAB, DDAH1, OSBPL3, KCNS3, AMN, MTF1, SAT1, PGK1, SLC25A15, ELOVL3, HSD17B4, RPS5, ALDOC, AHCY, GSTA4, IDI1, PPA1, BMX, NPAS2, EHHADH, NDUFB5, GLUD1, SUMF1, PLA1A, MAPKAPK2, PLA2G12A, NDUFS8, ENTPD8, SLC25A51, CYP8B1, ADI1, MED1, PKLR, HMMR, GNA14, TMLHE, SHMT2, ABCA1, TBXAS1, SDHD, SDHAF2, ITPR2, ARNT, ALDOA, SFXN4, TIAM2, B4GALT2, UBA52, PCBD1, RPLP1, SDC2, PDZD11, FDPS, ENTPD1, GPS2, KDSR, NHLRC1, HK2, ETNK1, SAMD8, OSBPL8, BCAT1, IMPA2, GPX1, MCEE, SGPP1, PHKB, ST3GAL5, RANBP2, ME2, HSP90AA1, GLRX, SYNJ1, CYP2U1, PPM1K, NDUFB10, GGPS1, HK1, PTGES, CSNK2A1, AOX1, VDAC1, LDLR, DLST, PLA2G5, RPL22, HCCS, COX7A2L, HAS2, RPS9, GLO1, HEXB, SULT1A3, ACAT1, COA5, LYRM2, PPP2CA, LYRM4, MMADHC, PXMP2, PRPS2, FAR1, CSNK2A2, DDO, UGDH, DSEL, ENPP6, LGMN, COX5B, AIMP2, DDHD2, MAOB, CHSY1, PIK3CA, PIK3R1, KPNB1, AUH, VNN2, CYP46A1, CRLS1, GMPR, MTHFD2, STARD3NL, CYCS, MTHFD1, CDS2, HS3ST1, PSMA4, APOM, SEPHS2, TMEM126A, AKR1E2, RPS29, RPL26, IDH1, GNAS, PARP4, ACAT2, GSS, MED11, ZDHHC21, SYNJ2, ACSL6, SLC25A27, AGL, NME2, RPS3, OAT, AKR7A2, MED21, NUP85, NNT, BTD, MTMR1, LDHB, RPS27L, PSMC2, UXS1, PLEKHA3, PDHA1, RGL1, COX5A, ABCB4, SAR1B, SLC35B3, FXN, MAT2B, PLA2R1, NDUFAF4, CROT, ALDH7A1, PPCS, ALOX5AP, NT5C2, MAT2A, PIKFYVE, NUP160, MTHFD2L, AKR1C1, LYRM7, KYNU, CYP39A1, TPMT, UBB, NUDT7, DPYD, GNG12, AASDHPPT, CEPT1, TMEM223, RPIA, B4GALT5, SERINC5, CLOCK, DCTPP1, RPS12, GNMT, SERINC1, ASS1, CD44, DLD, IDO1, COX6B1, RIDA, NUDT11, NUBP1, GOT1, PSMC5, OXA1L, SP1, NDUFB11, CYP3A5, NDUFB3, GRHL1, ABCB7, ALDH9A1, RPSA, CA5B, PPT1, CNDP2, HADHB, NFYC, ETFA, SLC44A4, NDUFAF6, NNMT, RPL18, RORA, NOSTRIN, CALM1, PPP1CC, GALC, GNPDA1, BST1, GID8, UQCRB, SAMHD1, WDR26, ACBD5, PCCA, BDH2, RPS15, RPL10, RPS14, RMND5A, UQCRFS1, ENPP2, FDFT1, RPS8, CYB5A, COX20, ELOVL7, NEU1, PSMD2, TPI1, NUP107, TXNRD1, GNGT2, PANK1, CSGALNACT1, CSNK2B, CA2, CYP7A1, MTMR10, ACOT13, HSD17B12, LRP12, PIP5K1A, CHSY3, SLC2A3, SLC25A2, NDUFA11, HSD17B8, ENO1, MFSD2A, GLRX5, IPPK, RPL7, GSTP1, NDUFA12, NEK1, PHYH, PTS, NRF1, SCO1, PIP5K1B, NDUFA9, COX10, PLCG2, SECISBP2, FMO3, HSP90AB1, GLA, NDUFB7, RAB4A, TMEM186, ARSK, COX15, IDH3G, GSTM3, CYP2A7, GATM, LBR, RPL17, NUDT13, CIAO1, INPP4B, UBIAD1, PSMC6, APIP, COX11, MBOAT2, PDHX, NDUFAF7, NUP37, ELOVL2, BPGM, PSPH, GSTO1, SPTSSA, PDSS2, PIP4K2A, COX14, NUP93, KMO, GM2A, RPL32, PFKFB2, RPL4, UQCRH, GNS, NT5E, PET117, CHST15, RPL6, CYP11A1, KGD4, PAPSS2, IDH2, TBL1XR1, ALDH1A1, PRKACB, PCCB, RPS24, OXCT1, COQ10B, OSBP, RPS3A, ABCC2, PIK3C2A, COQ2, NUP153, RPL22L1, COX6C, NDUFS1, MPC1, GLS, GCSH, GLUL, NDUFC1, OAZ3, SURF1, GNB1, RAB14, HS3ST3B1, ITPA, GBE1, STARD4, RFK, CHPT1, RPL28, HSCB, AK2, RPS20, AKAP5, RPL24, FAM120B, GPD2, SLC35D1, RAPGEF4, MCCC2, CYP7B1, SERINC3, PPP2R1B, GNPAT, COX18, COQ6, ALDH2, AIMP1, ISCU, PLBD1, SORD, NUP98, SACM1L, NEU3, COX4I1, MCCC1, AKR1A1, CDA, KCNG2, SLC36A4, DHODH, CA13, RPL5, CPT1A, SLC26A2, PTGS2, B3GNT2, NME1, GLB1, MED23, ST6GALNAC5, EPM2A, RPLP2, NQO2, NDUFA7, SLC25A20, RPL9, NAT2, NDUFS3, NDUFS6, UMPS, PLCB4, OSBPL6, COX6A1, PSMD14, RRM1, ENOPH1, AHCYL1, NUDT10, PTDSS1, EBP, DLAT, MLX, BDH1, AGPAT4, MED28, DDHD1, AK4, PTGR2, ARSG, PPIP5K2, GNAQ

Column: Table1.xlsx-S8-symbol
Genes (60): FH, NDUFS1, UQCRQ, PDK1, COX7A2L, NDUFAB1, ETFA, NDUFA1, UQCRFS1, COX7C, UQCRH, NDUFB9, SDHD, UQCRB, NDUFS4, GLO1, SDHB, COX16, PDP1, CYCS, NDUFA9, NDUFA7, NDUFA6, COQ10B, IDH3A, COX5B, NDUFB3, DLD, PDK3, TMEM126B, COX11, COXFA4, COX6C, NNT, NDUFA5, SUCLG2, IDH2, UQCR10, NDUFB2, LDHA, NDUFB8, SCO1, NDUFA12, SLC25A14, DLAT, SUCLG1, NDUFV2, NDUFB4, NDUFB6, NDUFS5, NDUFB5, COX7B, PDHX, NDUFB1, NDUFAF4, PDHB, COX5A, LDHB, UQCRC2, SUCLA2

Column: Table1.xlsx-S9-symbol; Table1.xlsx-S15-symbol
Genes (11): NDUFAF4, SUCLA2, SUCLG1, NDUFS1, COX7C, PDK3, COX7B, PDHX, COX11, NDUFB8, PDK1
